Gene lists read by software from the paper's tables and supplementary files (Rummagene). Names were converted to human gene symbols, whatever the organism studied; row order is not kept.

Genes (8): SRPRA MBOAT7 CREBBP COL6A1 VKORC1 EP300 SQOR SRPRB
Column: v1.xml-Table_1-HPV5NE61

Genes (55): NUP153 VPS11 MAP3K11 PDZD11 TNS3 PFN2 JAK1 CREBBP MCM5 SHC1 GJA1 MCM3 SIK3 MTCL2 LRPPRC RNH1 PLEKHA5 GFPT1 SEPTIN9 IWS1 PDLIM7 SRPRB EP300 SQOR ATP2A2 CNP MAML1 UBR5 TNC CD2BP2 FASN TRAFD1 ZHX2 RPL13A MMS19 SMAD3 MTA2 INF2 COL6A1 MBOAT7 CCT6A STARD13 RPS27 LOX VKORC1 CLUH PFKM PPM1B HDGFL2 PXN CTTNBP2NL MTCL1 KANK2 SRRM2 TRAM1
Column: v1.xml-Table_1-HPV8NE61

Genes (31): UBR5 PSMD1 PSMC4 PSMD11 PSMD12 PSMC6 PSMD3 RNH1 PSMC2 PSMA1 PSMC3 PSMB1 SRRM2 PSMD13 PSMB2 RPL13A PSMD8 PSMD4 UBE3A COL6A2 PSMD7 PSMC1 PSMC5 PSMA4 PSMD14 PLEKHA5 PDZRN3 PSMA6 KPNB1 PSMA5 TRIM24
Column: v1.xml-Table_1-HPV16NE61

Genes (40): PPP2R1A CNP PSMD13 SEPTIN9 SRBD1 PSMD14 PSMD11 PSMC3 PFKP PSMC6 TP53 PSMA4 SNX27 UBE3A SURF4 PSMD8 PSMA6 PSMC2 PSMD3 PSMC1 SNTB2 RPL36AL SMU1 PSMC4 UTRN ATP2A2 RTCA PSMC5 ANKRD13A PSMD4 PPP2R2A PSMD6 HERC2 PSMD7 PSMD12 PSMD1 PSMB4 RPS27 JAK1 ZFR
Column: v1.xml-Table_1-HPV18NE61

Genes (9): COPA SARS2 CNP RB1 VKORC1 KCMF1 LOX SQOR UBR4
Column: v1.xml-Table_2-HPV5CE71

Genes (15): VKORC1 KCMF1 RBL1 UBR4 LOX COPA PTPN21 WWC2 CNP SQOR CAVIN1 PTPN14 PDLIM7 RB1 MAP4
Column: v1.xml-Table_2-HPV8CE71

Genes (32): KCMF1 AP2A1 LOX UBE2A CARMIL3 COPE AP2B1 ABHD10 JAK1 CNP AAK1 AP2A2 PDLIM7 MRPS12 RBL2 SQOR PCLO COPA FOXK1 AP2M1 OGA PTPN14 TFDP1 AP2S1 PTPN21 SARS2 VKORC1 RBL1 CEP170 SLAIN2 UBR4 RB1
Column: v1.xml-Table_2-HPV6CE71

Genes (11): SQOR RB1 PTPN21 TFDP1 MAP4 COPA UBR4 SARS2 ACOT9 KCMF1 RBL1
Column: v1.xml-Table_2-HPV11CE71

Genes (33): RB1 PTPN14 CDK2 E2F4 AP2M1 CDKN1A PSMC2 AAK1 CCND3 CCNA2 RBL2 SRRM2 E2F5 CDK5 ELOC ELOB CNP PTPN21 TFDP2 E2F1 PCNA RBL1 CCNE1 TFDP1 UBR4 AP2A1 CDK4 SQOR ARHGAP35 KCMF1 ZER1 ABHD10 JAK1
Column: v1.xml-Table_2-HPV16CE71

Genes (21): RPS27L RB1 COPA PTPN14 GAS6 E2F4 SFRP1 SARS2 ELOC RPL21 KCMF1 KLHL25 TFDP1 RBL1 MRPS12 SRP9 COPE RBL2 RPS27 SQOR UBR4
Column: v1.xml-Table_2-HPV18CE71

Genes (11): NOTCH2 NOTCH3 TP53 UBE3A PXN NOTCH1 IRF3 MAML1 TADA3 UBE2L3 AP1G1
Column: v1.xml-Table_3-Protein

Genes (9): CNOT8 CNOT1 CNOT6L CNOT2 CNOT3 CNOT6 CNOT7 CNOT4 CNOT10
Column: v1.xml-Table_4-Unnamed_0

Genes (10): CEP152 CASP1 HIF1A THUMPD3 VDR SLC12A8 DUSP3 PRKCQ CEP63 ARNT
Column: v1.xml-Table_6-HPV92_E61

Paper: PMC5127743
